Paper: PMC10353998 (part 9 of 25)
Gene lists read by software from the paper's tables and supplementary files (Rummagene). Names were converted to human gene symbols, whatever the organism studied; row order is not kept.

Column: 41467_2023_39965_MOESM7_ESM.xlsx-WTvsP633Lcyt_A5SS-Unnamed_1
Caption: to RBM20-WT iPSC-CMs, we employed rMATS33. We observed fewer differential splicing events in P633L-nuc (23**4**)  Supplementary Data 4
Genes (2177): SLC67A2, AASS, ISYNA1, RFNG, CCDC136, ADAM12, BRD8, ZNF592, MRPL52, CUL4B, TCIRG1, ARL6IP4, TBP, HTRA2, MSH5, NFATC4, INTS1, NDUFA13, BCLAF3, UBTF, ATG4D, STX5, SEPTIN10, OGFOD1, CLSTN1, MGME1, KIAA1671, FBLIM1, FHIP1B, CLINT1, CPEB3, ZNF160, GATD1, LARP7, TGFB1, DPP3, BUD23, CINP, KRAS, ZNF195, SMUG1, CTNS, ELMO2, AFDN, ZNF641, INPP5J, SZT2, MIA2, UBXN1, CORO6, GSDMB, STARD10, VCF2, FIGNL1, CLK4, COPG1, ATP5MF, FAM111A, MKS1, AIRIM, ZFP30, SS18, VMA12, KHDRBS1, DNAAF3, NT5C2, DCC, BACE2, TCF4, CNOT4, NTAQ1, TRMT10B, RABGAP1L, AKTIP, ARIH1, PCNX1, LZTR1, FBL, EMC4, PRICKLE3, PRMT5, NAT9, RABGAP1, CTDSP2, PBX4, SNF8, ARID4A, TROAP, MTAP, RAD21, JMJD1C, TMTC3, IQCJ-SCHIP1, NDUFV2, SELENOF, CCDC120, SGTA, FIBP, RNASEK, DEDD2, KIAA1549L, SSR3, INTS6L, CELF2, ZMAT2, EIF4B, ZSCAN5A, NLE1, FBXL12, ABR, FKBP1B, MORC2, TMEM98, TRAIP, SCARB1, PCM1, ZNF33A, HSPA9, ZNF674, CLMN, HARS1, STARD4, RABL2B, RANBP3, HDAC7, ASCC2, KIAA0319L, EIF3L, RBM5, FBXO38, RNF170, CIT, WT1, PARN, SVIL, CAMK2D, RPS6KB2, NDUFAF7, AMD1, PUS7, RPL7A, TM2D3, COQ8B, ABRAXAS1, MTRF1, PON2, ERBIN, TLE1, ILKAP, SETD2, PIGG, CERT1, NARF, USP9X, H2AZ1, PTPRF, KRABD4, RPSA, SEPTIN9, THBS3, CYP46A1, RREB1, ZNF552, CTSH, ADAMTSL5, ZNF695, NCK1, COQ7, FAM227A, NPIPB5, ZNF688, INTS2, PLK4, FGFR3, FOXN3, ZNF527, UROD, SKP1, AKAP9, GORASP2, EXOSC2, UBE3D, SYTL2, COBLL1, PSMA7, PMS1, SRSF5, OGFOD2, SPATA20, KLHL24, VRK3, DCTN2, TMEM177, PAXIP1, EIF4G1, ASAH1, ELP4, UNC5D, POP4, SPTAN1, ZNF207, YBX3, INTS8, TNNI1, ADISSP, EHMT1, ADGRA3, OSGEP, TSLIG1, KMT2A, KMT2D, ASAP3, HYOU1, SOX6, IPO4, OSGEPL1, LRRC49, CNN2, WDR26, KREMEN1, RWDD2B, TRMT9B, SLC41A3, METTL26, AP4M1, RPS3A, NFE2L2, CUTA, PHF12, PPP4C, PHLDB1, TGFBR3, MTHFSD, SIRAL1, UTP4, ACHE, TARBP2, SSBP4, GARS1, FDX2, AKR1B1, AFG2B, G3BP1, MGAT4B, NFKBIL1, MRRF, KLHDC4, PACRGL, CAPS2, PPP1R12A, MTRR, RALGDS, MYCBP2, HAX1, PITRM1, RHOC, ARHGAP19, ZNF493, MBD4, PTCD2, ERI2, ZNF202, AGK, POLD1, CENPC, LONP1, GNPDA1, IL6ST, CHD4, NKAPD1, UBR3, SCRIB, USP32, EIF2B5, IRAK4, DDX41, NSUN4, UBE2T, MSTO1, EIF2D, RPL35A, RAPGEFL1, MYL6, PECR, RPS19, ERCC8, ZNF559-ZNF177, LCORL, HNRNPAB, FAN1, PPP2R2D, PIN4, MAN1B1, PNPLA6, ITPA, POLI, OS9, TM2D2, UGP2, SMARCC2, EEF1A1, FRMD5, PHF5A, HMGN3, ACSF3, AP1S3, DENND4A, CLCN6, CLCC1, ADAR, SUN2, EXOSC1, MYD88, CAST, DDR1, TRAF4, ENTPD4, CENPX, RINT1, GSK3A, RPL28, COX4I1, DMPK, DPH1, SLAIN1, FLACC1, PNPLA8, DCAF5, SPAG16, C1QTNF3, TTC31, PLEKHB1, MOSPD1, GPR107, NEURL4, EMC1, GLTP, CSNK1G2, FOCAD, CCDC88A, ZNF148, PTPRZ1, RSRC1, EPB41, TRAPPC4, SUV39H2, COQ6, TXNDC9, MADD, NT5C, DLGAP4, WTAP, COL16A1, CWC25, NUDT12, AHCYL1, CARF, CHMP1A, HSPD1, NDUFS8, KDM5B, PAN2, CHD3, GPI, XPO5, AP1G1, HSPB1, DGLUCY, DTYMK, GALNT11, SERPINF2, ADNP2, STK25, ELP6, C9orf78, BCR, RNF146, DOCK7, BANP, TOM1L1, ISY1, ZCWPW1, POLG, SNX15, UNC45B, LAMA4, ZNF652, ADAMTS6, DPY30, SOCS7, ALDH7A1, GBF1, SRSF11, NEK11, UFM1, DGCR8, MTHFD2, GADD45A, ZNF35, FAM219B, CCNL1, UBR5, INTS11, TSC1, CTNNB1, BTBD19, AMHR2, USP37, DMAP1, CD46, ZNF598, CLEC2D, R3HDM1, AGL, HNRNPU, ZNF664, DCUN1D1, ZNF862, CDS2, NOSIP, RSKR, UBE2I, SETD5, SLC25A22, PSEN1, COMMD6, WIPI2, TCF7, ENTPD5, HMBS, PRPSAP2, NUP98, BRWD1, CHID1, ZNF528, PIH1D1, HERPUD2, FLNA, BDH2, ZNF266, SEMA4B, PPP1CA, MAPK3, MFAP4, SLC2A4, MRPL21, CENATAC, BTN2A2, GPAA1, NELFA, HIPK1, WWC1, DMAC2L, RPS25, SPART, KTN1, RNF220, VPS52, RAD54L, COMMD4, DNAH14, RAD9A, PTPN13, G3BP2, SNRPN, DGKZ, GRHPR, SLC25A1, XBP1, VARS1, MAPRE3, UBE3B, POLR2G, BPTF, PRRT2, ANKRD42, CDC37, PIN1, SKIL, DNHD1, CYB561A3, TAF6, NMD3, MAPK10, MIB2, OCIAD1, AURKA, PCNT, CASP8, IRF2, AGPAT1, PDCD6, TRMT11, TRH, DAP3, EIF4G2, TANGO2, PKM, U2AF1L4, ZSCAN26, NOP16, BOC, ODF2, SPATA7, ZNF398, COG4, MORN2, ADAM32, MCCC2, CLPX, SHPRH, SIRT5, CORO7, FAR1, CLCN2, HSD11B1L, SMARCD2, THAP5, HDHD2, CCNL2, KIFC3, EYA4, HTR7, MCTS1, TCEAL1, NEDD1, DNAJC16, MYH7B, PLXNB2, MAN2C1, MATR3, ROCK2, YPEL5, IFI27L1, RPS24, DIS3L2, LAS1L, STARD3, POMT1, TP53I3, NDUFV1, MCOLN3, PLEKHB2, KLHDC8B, TPP2, CHLSN, VEZT, CPLANE1, FDPS, PARP1, THOC2, MYL5, DHFR2, MGST1, FAHD2A, SMARCA1, USP5, OSBPL3, ITSN1, BCL9, CALM3, IGF2BP2, KPNA2, STK38L, PTGS1, PCMT1, C2orf92, NUCB2, RPP21, MICAL2, CAPRIN2, ASIC1, ACAA2, ALDOA, FGFR2, SPECC1, FBXL2, TEK, NPC2, CLDND1, SPG7, ZFAND2B, WHR1, SMG9, CDIP1, RNF144A, PAFAH1B1, BIVM, RAB3IP, FTSJ3, CS, TMEM175, PTBP2, MTF2, ERAL1, TRO, STK40, PCYT2, TRIP12, FKTN, DAB2, SLC5A12, RPS2, NELFCD, DRP2, TSEN34, XPO1, L2HGDH, TADA2A, SERHL2, CPSF7, HSF2BP, FAM171A2, OSBPL9, EEF1B2, NCKAP1, CTSC, DNAI4, PLD3, TMEM170A, PANK2, SPACA6, PPARGC1A, RNF38, NDUFA10, UBE3A, NOLC1, SND1, SMARCE1, GABPB1, MAP3K3, EEF1AKMT2, SREK1, EPB41L4A, YY1AP1, PCK2, LPIN3, GMPR2, ERBB2, IGSF11, GPRASP1, EXOG, SUMO3, PCBP4, GMPPB, ARMCX5-GPRASP2, ASH1L, TRAPPC6A, NUDT1, WNK1, CEP131, PSMD11, CHD1L, RALGAPA1, SCAMP3, VCL, GNPAT, ZNF37A, B3GALNT1, RNF214, IKBKB, SERF2, RABGGTB, USP8, TLE2, DDX5, TIMM50, ATP5PO, ATF7, FIG4, ARMH3, RPL17, NUB1, PYROXD2, PASK, IP6K2, MAP4K4, RBMS2, HMGA1, OBSL1, MRTFA, TRIM16, ALG11, AKR1A1, HADH, EPB41L2, PRMT1, KLHL17, MID1, INTS14, TGFB1I1, INPP5F, ARAP3, NBPF20, IDH3B, BCS1L, WASHC4, SRRT, CACNA1C, MYRF, ZDHHC3, ROGDI, SH3RF2, PRRC2C, ALKBH6, SDR39U1, MEN1, SYNCRIP, TRPM7, ARPC1B, PLEKHH2, SFSWAP, SOD2, RPS20, DAG1, STRN4, NBPF9, PPFIBP1, UBE2V1, WDR35, RABGGTA, CEP63, ARMC10, POLL, SLC4A7, ATP6AP2, ZBTB35, KIF22, MALT1, CD82, AQP3, ESPL1, SAE1, RFX5, POLD3, CDK20, EZH1, NAA16, FAM185A, IMPA2, CACNA1H, CCHCR1, CCDC159, HNRNPH1, MYL4, INSIG2, LGI1, PTGES3, PRKAR1A, ZNF415, HAUS1, DDX47, HNRNPH3, ANXA5, MICAL1, PILRB, STT3A, TFG, NRP1, UGGT1, EIF3G, CPT1C, BRF1, TCF25, ADAMTS10, PLIN3, EWSR1, RPUSD4, TMEM134, NEMP1, SLC35A3, TRPT1, GCFC2, PHF1, CRELD1, SLC12A7, BCAR1, ALG13, WDR74, CEP78, KBTBD2, AFF2, EOLA2, ZNF827, ZNF276, TMF1, ESRP2, CUL7, HTT, ADAMTS18, CDK16, ACSF2, ARFGAP2, MYO18A, LCLAT1, FARSA, NTHL1, CDAN1, PACS2, DLG1, VAMP7, MEIS3, EPS15L1, TOX4, DLG4, PFKP, MIER1, TBK1, NPIPA1, AAAS, CEP164, WBP2, POPDC2, LRSAM1, INO80B, PSMD6, CSPP1, CDKN1C, ADARB1, DPM1, SASH1, PRKRA, RPL3, RFC5, ZMYM3, CDK10, PRDX1, SACM1L, ERMAP, RTN2, HM13, CHD8, CDC42SE1, GLA, TUBGCP4, UFD1, DCUN1D4, CILK1, KIF2A, NFAT5, CLCN5, RPS16, HDLBP, CHTF18, MXI1, BIRC5, NETO2, ZGPAT, TMEM161B, SESTD1, LDAH, RPL21, PLOD3, ANXA2, LRRC28, NECAP2, DALRD3, STAT3, RPL10, MAP3K12, CES2, LCA5, EXOC3, CCNDBP1, TPM1, TM7SF2, ZNF283, GNL3L, STAT2, SGO1, NGLY1, CEMIP, ST6GALNAC6, SREBF1, SMC4, CLN8, BBX, PARL, CEP41, DEDD, SORBS2, PRPS2, SLC37A4, SIPA1L2, SF3B2, SMG7, TNS2, AGER, MRPL11, RPUSD3, PELP1, ZNF711, ATXN2, NDRG2, DDX19A, KDM5C, PHACTR4, NCOR2, HYI, WBP1, LYN, NPHP1, IRF9, TLE3, TCTN1, CFAP410, TOP6BL, RPUSD1, NDRG4, CDK18, PAQR6, PHRF1, SLC9A6, THOC6, ANAPC5, ZCCHC17, EPOR, ATG2A, RPAIN, LTBP1, TIA1, ZNF280D, TAX1BP1, BICD1, FAM149B1, CCNG1, STARD9, PTPRU, PPIA, FAM219A, LIAS, GDAP1, RAB17, EDN3, SH3TC2, ABHD11, TGFBI, USP7, SSH3, SLC11A2, SKP2, FASTKD2, ZNF3, TMEM176A, TRIM45, KAT2A, SLU7, PDZD4, AARS1, ARHGAP22, TRIM3, TCF7L2, BBS2, NKIRAS2, ADSL, KLC1, UBAP2L, PHC1, CLK3, BRCA1, PLXNB1, AQR, CYB561D2, MICALL1, EFR3A, UBE2D4, TBCD, CTTNBP2, REX1BD, PRP4K, NDUFS3, CIBAR1, NDUFA3, RAI14, DVL2, POLR1C, NOAZFP, FGFR4, APLP2, CYBC1, ASPSCR1, ING4, AP3S2, YTHDF2, ZNF185, ZNF621, SORBS1, TSC2, PSMC6, EFHC1, DIMT1, ADAM9, RIOK3, ADAMTS13, RAD51, SLC50A1, KRABD3, BCO2, PSMC3IP, FBXL3, IVD, LDB2, COA1, CIAPIN1, NR1H2, BCL7A, RBBP5, ST3GAL4, NVL, PLCB2, EML6, ZNF180, FKBP5, MERTK, MINK1, CBX1, PIMREG, MAGIX, DLG2, SCARB2, RBM3, AREL1, RCC1, FLOT1, DBNL, PLSCR5, ZDHHC14, EXOSC10, NDUFB8, SLC29A3, NR1H4, SDAD1, CD151, POGLUT1, MTARC1, PTK2B, ANXA4, MLF1, SNRNP70, MYO10, TRPC4, MYO15B, HSF1, MTX1, ATG9A, MUTYH, ZNF649, SMIM15, ZHX3, TMEM169, TM6SF1, PMPCB, GAA, FRMD6, CCNQ, CPS1, NCBP3, OSBPL5, TMEM230, SH2B1, LRBA, TSFM, CAPN2, FKBP10, TSPAN4, CACNA1G, HECTD4, STUB1, WIPI1, SH3BP1, ARIH2, ANAPC4, PHKG2, CELF3, CEP95, ALDH18A1, GSTK1, PTPN4, MYL3, B4GALT4, GALE, SLC22A17, KIZ, PRKAG1, ACAA1, GCDH, ITPRID2, LMLN, TUBGCP6, LAMTOR4, TMUB2, ERICH1, MED15, ZMYM5, THOC5, MTMR2, SS18L1, SLC8B1, PNISR, HPS3, CNOT6, CDV3, FECH, ZNF302, SURF2, ADCY9, BCAS3, RNF185, RB1CC1, POLR1B, NAA10, PUM1, POR, GGA2, FPGT, HEXA, ANGPT1, PBK, PDE4DIP, STK16, CCDC7, SPATA18, MFSD11, GUK1, ELAC2, PPIF, MUS81, MDM2, ANAPC15, ITGB1BP1, ENO3, SYNE1, BAIAP2, NCKIPSD, TRIT1, YAP1, AMT, RSRP1, USP54, NEK3, ULK3, POPDC3, TDP1, SCAPER, UPP1, RIT1, HPN, SP100, TNNI3, POLR2F, ZNF596, ENSA, RRBP1, TMEM106C, HMG20A, NUBP2, FAABTP, PPT1, EFCAB14, TECPR1, C12orf57, ARHGEF9, NR3C1, MARK2, GAPVD1, PCMTD1, KALRN, SAMD11, CENPK, CSTF1, RSL24D1, LRRC75B, SIRPA, C1S, IDUA, IL4I1, TACC1, CES4A, CFL2, CCDC57, GOT2, PARP2, POLG2, TMEM68, UBN1, RAB15, SLC26A6, DBN1, LARS1, TMTC4, DPAGT1, SEC11C, LGMN, CBFB, RBIS, ITGB1, POFUT2, RACK1, WDR19, DENND5A, MCM8, SMARCB1, GNL3, SYNPO2, DDX55, MAPK8IP3, DUS1L, QTRT2, TEX9, USB1, VMO1, POLM, THRB, NPEPPS, KPNA6, VPS8, GNAS, PARP9, PHB1, SEMA4G, FASTK, APBA2, CIAO3, COX7C, CLASRP, CERS2, BECN1, PSME3, REPS1, RMND5B, DMKN, COL27A1, NCOR1, DNAH11, TRRAP, SLC25A14, ANAPC11, NXPE3, WDR47, DAPK2, CA14, COL6A6, DBF4, EPSTI1, NELFE, FBXW5, PXN, HSPB7, ZFYVE26, PSMD4, U2AF2, SGCE, VEGFA, CEP170, RNASET2, SCRN2, GSTZ1, RGP1, INTS10, RNF126, ITCH, CLTC, BIRC6, SLX9, PEX5, PGM3, CTIF, SNX14, EXOC3L1, IRF2BP2, ZFAND1, GUCY1B1, MARS1, ATP6AP1, MCMBP, MFAP2, TXNDC17, GET1, XPNPEP1, ZNF410, MAPKAPK5, OTULIN, DNAJC17, ABHD17A, PEX1, FANCI, FXR2, VCPKMT, WDR90, ZMYM1, SLC35A2, HNRNPM, ERC1, UBQLN1, GPRC5C, ALMS1, PDXK, PRMT7, ALG1, PSMA4, GYG1, LDB1, ANO9, CALM2, ST3GAL3, GIT2, DPP7, ATP2C1, CPEB2, FPGS, ATXN2L, SSBP1, LMNA, NCAPG, ECHDC1, CCDC78, RAD51C, FAM91A1, TMEM218, IMP4, AURKB, YJU2B, ADPRM, TRAPPC14, GBP3, KDM6A, TOM1, CNOT12, UNC45A, SSX2IP, ZNF232, ZZEF1, PDXDC1, ZDHHC4, BABAM1, PLAGL1, CLPTM1, FLOT2, HDAC6, FBLN1, AP1G2, IREB2, HUS1, NSUN5, LGALS3BP, TBCB, OBSCN, TAMALIN, N4BP2L2, CIZ1, USF1, ZNF846, DDX3X, SAMD9L, POMGNT1, CNOT8, TTLL4, ZNF821, CDK5RAP2, TMEM245, DHCR7, EGFLAM, PEA15, TBC1D7, SMARCA4, ACTG2, NTMT1, CHD9, ZNF135, TAF15, PHB2, RDH13, SMPD1, QTGAL, DNAJC19, TRMT6, EIF3K, NDUFS1, EML2, DZIP3, RPS12, PCGF2, ENPP2, IMPDH2, TFRC, ZNF230, RPL41, LCMT1, HUWE1, DDX51, TBC1D8, ACO2, MMS19, PPP4R3A, L3MBTL1, DNMT1, HPS4, DMAC2, IKZF2, IWS1, ABCD4, OGFOD3, MFF, ZNF30, CNOT6L, NUCB1, NCOA3, NAA38, ABHD3, SRSF1, COPB2, OSBPL1A, PHOSPHO2, CENPT, METTL23, AMPD2, RGL3, EEF1AKMT3, CHMP4A, COPB1, MBD1, SSR2, C18orf54, GARNL3, CBLB, NAA50, SDHC, IGHMBP2, MRPL24, RGS9, CYREN, AACS, DET1, GGA1, SLC25A19, MTERF1, QARS1, TTF2, GTF3C4, IFI35, HGS, POP5, PPP2R2A, SDC2, MSANTD2, TTC8, RPL15, DAPK1, CENPN, LIG1, U2SURP, CLIP2, ENTR1, ZIK1, FES, NPEPL1, CD4, DHRS12, TTC21A, TAF1, TMED7, SPINT1, RNF31, ADH5, TP53BP1, ZNF561, ALS2CL, CLDN12, GON4L, HEY1, NEDD8, PRPF40A, ATP7B, ATP13A2, CCNB1IP1, TCEAL4, CPNE1, SHMT2, STK36, HSD17B12, LTBP2, ADAM11, ARFIP2, CAND1, C5orf22, FBRSL1, HDAC10, UBE2N, DPP4, SRRM1, BCAP31, FANCA, IFI6, SAAL1, BRSK1, SYNE2, WDR4, TTC19, DNAJC27, PTGDS, MTCH1, TVP23C, CNBP, NNT, CCNT2, HLA-A, ACTB, RPS8, ZMYND8, HEXD, ATRIP, NDUFB10, GOLGB1, IL17RC, LTC4S, RMP64, HSD17B7, FASTKD4, CASP3, IQCC, TIRAP, ZNF740, HEMK1, UBE4A, FANCL, DUS4L-BCAP29, ECT2, DYNC1H1, ZNF229, IFTAP, PDGFRB, FIP1L1, LRRCC1, FDXR, PTBP3, RDH11, ITPR1, BLVRB, FAAP100, EPB41L3, ATP7A, MYO9A, ADCY7, PLRG1, CASK, TMEM208, COX7A2, PFKM, GOLGA4, EIF3I, PPM1M, WDR73, TRAPPC6B, TYW5, SNRPA, MRPS11, BZW1, TSN, SHKBP1, NUCLEOLIN, TACC2, DENND4C, STAT6, NDUFS2, GTF2H2C, SH3D19, GPSM2, ETS2, KNSTRN, FBXL19, USP4, SLC39A11, MVD, EEF1D, ZNF484, SIDT2, SCFD1, AFTPH, CAPN3, ACOX1, EPC1, ARHGAP26, INPP4A, SULT1A1, FNTA, INPP5B, FUZ, SPIDR, MKNK1, ADAMTS19, CLN6, FZR1, PIDD1, HNRNPA1, SUOX, PLCE1, CLN3, LIMS2, PLSCR3, PGAP2, ADGRL2, ATG16L1, POLR2E, CHD2, CHCHD7, CTSL, PTK2, MRTFB, WDR18, ZFAND4, TLL1, DNAJC7, ATAD2B, RNF187, FAM184A, BLTP1, ENGASE, PHYHD1, MPP2, ZNF761, RAD52, DBNDD2, BRWD3, PPP1R9A, NEBL, NABP1, ZNF66, PPP1R7, CDK5RAP3, ERCC3, ETF1, PARD3, ADAM19, AEBP1, CNOT1, SNX11, APRT, SLIRP, PTK7, ZC3H11A, RAP1GDS1, IQCB1, RBMS1, CERS5, KHSRP, ATP5F1A, SLC38A9, IFT80, ARMCX2, CPT2, HP1BP3, GEMIN2, ATP11B, NBPF14, RPL30, HECTD3, LAMA1, CIRBP, NCDN, GOLGA3, STK11IP, MAP3K13, OTUD5, APTX, POLE, MPRIP, PDPN, IFT22, NBPF26, NPRL2, HDAC9, SLC44A3, CARD8, NIPAL1, RNF123, DCX, TSEN15, ARMCX4, KLHDC2, PSTPIP1, ZSCAN25, ZNF383, LRCH3, ZNF544, PAXBP1, TMC4, NRP2, EPB42, TPRKB, PAIP1, TMEM258, MITF, TNNT2, MYO19, NOB1, TESC, RPL7L1, PEX19, SF3B1, TMBIM6, NEIL2, SYNGR1, STX16, NOP56, SOX5, NBPF3, NOL8, QPRT, IMMT, COP1, MAP3K4, MAGI2, PLPP5, CYB5R5, METTL4, PHC2, FXYD5, P4HA2, DGKA, KMT2C, IRF3, GLOD4, RPS3, DAB1, USE1, NEK9, NAPRT, PABPC1, EIF3F, SHF, UPF1, CTBP1, LNPK, NF2, MFN2, IFT81, ADD1, RNF25, BTAF1, FGFR1, SGK2, MED22, RAD51AP1, KRT7, DDX46, IL32, OPA1, ZFPL1, LRP1, RNF13, GCNT2, TSPAN17, COCH, MRPL55, DDX1, NAA60, WDR83, SF1, HECTD1, HMCN1, ECI1, UIMC1, TVP23B, SEMA3B, LMF1, TMX1, NIT1, TLN2, MBD5, CARD19, B4GALT6, COMMD2, PLEC, MAN2A2, MDH2, USP21, ACTL6A, SMARCD3, PIGA, SH3YL1, MLF2, SETDB1, ARHGAP11A, MTO1, IDH3A, LINS1, CPSF3, TDRKH, ATP8B3, ADGRB2, UMPS, CEP295, PHC3, FADS3, SEC61A1, CCDC191, CPLX2, WWC2, TOP3A, SPEG, EIF1AD, HMGN1, SLC36A4, CSNK2B, TANC2, FAM193A, PLPPR2, PARP14, NSD3, VPS29, BSCL2, PSME3IP1, TRPM4, MYL7, CHEK1, PML, GTF3C1, TMEM94, NIT2, ITGA3, CARM1, SLC12A4, NACA, LIN54, VPS50, ZNF235, ZNF692, NME7, GTF2A1L, ATP5MG, SRSF7, CIC, TEAD2, NHEJ1, TNNT1, DEPDC5, ABCC2, GABBR1, GPRASP3, NOL3, MB, MGA, PCDH18, SYVN1, PROSER3, ANKZF1, HNRNPA3, HACL2, APOC1, NME3, MLH1, SYTL3, TMEM9, KIAA0586, PTOV1, MRPS2, RBM10, PLK3, DHPS, CCDC66, TOP3B, CARS1, BEND7, ATP13A4, GEMIN8, PARP6, E2F8, ABCB8, ANKRD12, DNAJC11, YDJC, ZNF101, INPP5K, TRMT2B, ZFP90, SUMF2, NDUFA5, KAT6A, YIPF3, RPL19, RPS15A, SLC7A7, STRADA, NFATC1, TTC14, ELP1, PPFIA1, GOSR2, STX10, MAPK12, RCHY1, TRAPPC11, ACAD9, KAT6B, TWNK, NAP1L1, GABARAPL1, TMEM150A, ZMYM2, MAP3K9, GADD45B, ATR, GDNF, IFT140, PFDN5, FBXO3, KRIT1, CUL2, HELZ, RASA4, TSPAN32, LIG3, CTNND1, FERMT1, ZC3H14, TTLL3, SEPTIN7, CABIN1, NME6, CUL4A, GMIP, COMMD10, HEATR6, GTF2B, HNRNPA2B1, HLCS, ZC3HAV1, TINAGL1, PIGN, PHGDH, IFT172, EHMT2, DVL1, PTCH1, AKT2, DCAF11, EZH2, CNTROB, SUCLG1, LARP1, GOSR1, DNM1, PRKCSH, KIF21A, ZNF707, FTCD, TFDP1, HAUS4, DPH2, HSD17B4, TCF3, SIKE1, USP48, RSRC2, TUBG1, PLD2, KANSL2, C6orf136, EFCAB13, RMND1, KCNAB2, CEP120, SNAPC5, CLTCL1, MTRF1L, COL2A1, TOMM5, GPR162, NUDT4, ZDBF2, RBM39, NFIB, SLC25A3, RPLP0, STARD5, MATCAP1, HPS5, SLC52A2, KIT, MAEA, SEC31A, CTSA, CSAD, APLF, RECQL4, JTB, POMT2, ZNF382, ZSWIM8, ELMOD3, PCDH7, CCDC14, HMOX2, SIGMAR1, FBXO44, FAT1, PPP2R3C, TAF1D, C19orf47, FBXO9, RRAS2, NPM1, NDRG1, DISC1, ARHGDIA, NUP42, RLIG1, CEP104, PPIE, NUDT16L1, TRERF1, NADSYN1, CDK11A, KDM5D, ALDH3A2, RAPGEF2, SEPTIN2, ANKRD54, PCYT1A, TXNRD1, HAUS5, DRC9, KIFBP, ZDHHC23, NLN, KCTD18, DDX56, NME4, CACNB4, DEF8, MLX, ZWINT, EIF3E, PPP6R3, RELL2, JPT1, NAB1, WDR91, ZKSCAN8, ING5, CETN3, NTAN1, LCOR, SLTM, EMP3, TATDN1, RHOT2, CALD1, LETMD1, PABPC4, KANK2, MTA3, MYL6B, MRPL9, PAK4, AGBL5, UBE2J2, ANKHD1, PLEKHH3, MDK, ATOSA, MRNIP, ZNF610, TBCE, LSS, ZNF341, EOLA1, HPS1, CDC42SE2, FAXDC2, AUTS2, HOOK2, POLR3H, AKAP8L, DHDDS, CSPG5, DOC2A, CYP2D7, MEF2C, PVR, MAD2L2, UQCRH, RAP1B, TSTD2, MED12, TPCN1, ELF3, CTSF, MPI, BACC1, UBE2H, SEC14L1, MCM4, OPN3, UBR1, SCN8A, RPL10A, ANK3, ZNF384, DECR2, SEC23B, CLEC16A, UTY, BRPF1, ITGA7, FLNB, ARHGEF40, FCF1, LMBR1L, HSD3B7, GGCX, SELENOW, ACTR1B, SNX17, HMGN2, TMEM126B, AIFM1, CHIC2, MGLL, PIGT, KIAA1191, NT5C3B, TRIM24, LMO3, BZW2, GAPDH, ABCG1, PQBP1, HSCB, SYMPK, RAB34, ITFG2, NRXN1, PLCD1, CXXC1, FOXP1, MINDY2, PNPO, CYTH2, APEX1, EEF1G, SPATA6, SAFB2, FKRP, EOGT, COL5A1, BGN, ROBO1, ZNF7, PPIH, ZNF696, EEF2K, CCDC82, TRIM6, HSD17B14, ZNF791, NAE1, GPR108, SH3BP2, ZBED11, RPL13A, ZNF418, TMCO6, MIGA2, TRMT1, C12orf43, AFAP1L2, IFT56, MAU2, BCL2L11, DENND2C, HNRNPC, PCSK6, VPS28, CREB3L4, TMEM33, AHDC1

Column: 41467_2023_39965_MOESM7_ESM.xlsx-WTvsP633Lcyt_MXE-_These_data_are_generated_using_rMATS_turbo_31_package_v4_1_1_with_default_statistics_and_column_naming_
Caption: to RBM20-WT iPSC-CMs, we employed rMATS33. We observed fewer differential splicing events in P633L-nuc (23**4**)  Supplementary Data 4
Genes (1502): MDM4, CHID1, RPE, GOLGA4, AP2A2, MTHFSD, UBE2F, HM13, ZNF385A, ABCB9, ATRN, LRP8, ZNF821, TOP1, MOK, PPP2R3C, SNX19, CAST, CCNY, SESN2, KANSL1L, MEAF6, NFYC, PDE9A, LTAP1, MRPL48, RERE, DNAJC18, LYPLA1, LRR1, MFAP3, GET1, PPRC1, RICTOR, TNRC6B, PRKN, AMN1, LINS1, WIPI1, SLC50A1, RNF138, MRPS18C, NASP, PRMT7, ASAH2B, HNRNPC, TM7SF2, AMT, SLC25A26, INTS3, PDCL, PPOX, EIF4A1, PIGQ, ZNF532, LDB3, TATDN3, HMBS, ACOT11, STRN3, SLC14A1, EPB41L2, DPY19L4, NKAIN3, AIF1L, MACROH2A2, BUD23, BCL2L13, RTF2, DET1, NCOR2, SHMT1, SGSH, SLMAP, EEF2KMT, ZNF559-ZNF177, HK1, TMEM98, AHI1, AMOTL1, SLC7A2, CENPO, FMNL2, ADGRL3, FAM135A, SMYD1, BRPF3, MPPE1, TK2, RANBP17, VMP1, TLK1, ATP8A1, MALT1, TGFB1I1, FAM184A, ZNF518A, GABRA2, PALLD, ARHGAP12, MICU3, INSYN2A, TRAK1, ANKRD6, DOCK9, TINAGL1, PCID2, PHF21A, NME4, ALG13, ST7L, CTSB, ABI3BP, PSMC3, ZNF621, CAMK2A, MED13L, COL6A3, AGER, EPB41L1, SDK2, USP14, MBOAT2, ENPP1, MRPS31, CYRIB, THAP12, PHF3, DHDDS, ZNF226, FLOT1, UTP6, INTS11, UQCC1, YBX1, DCLRE1C, PTH1R, CTTN, CDHR3, XPO1, IGSF9, TRAPPC10, UROD, RAB6A, UCKL1, CCT4, RAD50, BPTF, DEPDC5, SLC23A2, NUDT5, MCM8, U2AF1, HMCES, MROH7, TBC1D1, NAT1, RANBP10, MYRF, SEC24B, PSTPIP2, TMEM14B, PARN, RPS10-NUDT3, MED17, PKM, HMGCS2, MPDU1, TUBD1, SPOP, FAM171A1, DLG2, MED24, SAMD11, JADE2, IFT122, ZNF562, ELF2, SLC25A36, IL6ST, GFPT1, NEURL1B, NCALD, NFAT5, QTMAN, RAP1GDS1, ADGRD1, ALKBH5, CCDC183, TACC3, MTA3, KCTD10, APBA2, FHOD3, SRSF11, AGK, CANT1, TFDP1, APBB2, COL3A1, ITGB5, CDH13, KIF23, HERC4, ZNF426, GGNBP2, MED27, DBT, FIG4, IFT38, PPP6R3, TAF1A, NUP85, TUBGCP4, SNCAIP, FMR1, MLH1, RAB4B, IDE, NID1, MOCS2, CEP162, COLEC11, TMEM87B, TYMS, DNPEP, DTNB, NUCLEOLIN, DGKA, PLEKHA8, FBN3, SPATS2L, MAL, BMPER, CKLF, TANGO2, NBPF12, DAP3, IBTK, CD164, SERPINE2, WDR19, TRIM55, YPEL5, TOR1AIP1, PREPL, SF3A3, CPSF4, CD44, CYBC1, ZNF286A, NMU, CCDC66, PRR5-ARHGAP8, NUP54, FLAD1, TARS2, SH3D19, UPF3A, STXBP2, TMEM25, ASXL3, ARB2A, CACNB4, PDLIM1, MSI2, CENPT, SLU7, DIABLO, RBMS2, KANSL2, PTPA, ARMC8, ZNF83, IZUMO4, DIAPH3, CNOT11, FHAD1, ATP6AP2, PSME3, ENDOV, TMEM87A, KCNIP2, TYW3, RPLP0, SETX, TSLIG1, AVL9, MYL6, MAPKAPK5, COL13A1, ARHGEF11, CS, PHACTR4, TLK2, MTG1, CRTC2, INTS4, ARHGEF9, RPRD1A, DDX3X, ST13, TBC1D15, RAP2C, MAPKBP1, CRIM1, SYNE1, ALKBH6, NPRL3, NF1, GPATCH8, SSBP2, PDE8A, DNM1, BID, GPSM2, RPS6KC1, OGDH, KIF21A, STRADA, MYO18B, DYNC1LI2, IL32, ASH1L, COPZ2, FANCA, RNF146, RAB1A, HAT1, PRPS2, AP4E1, ADARB1, CREM, FYN, MYSM1, IPO7, AGO3, DMTF1, CPLANE1, TTPAL, POP4, COPE, YAF2, IRAK1, BCAP29, ATG10, CADM1, DENND1B, HLCS, UBE4B, KIFC3, LSM14B, TBCE, HDX, MPZL1, ANKRD28, CDKL3, NT5C3B, DUSP22, PHKA2, AMBRA1, TBL1Y, GPC6, ZBTB25, ATG16L1, SCAP, PRDM15, MRPS25, ESRRG, IDH3G, FKBP15, RALY, PPARD, SORBS1, USP42, RNF4, CSF2RA, SLC39A9, ARHGAP26, ELMOD3, KRAS, ABCB8, BCAS3, DLG3, CNTN4, DLG5, MBNL1, CMTR1, FGFR3, ATP7A, DPH5, MYO1B, ENO1, TNS1, TSPAN14, AREL1, CAPRIN2, SELENBP1, STAU2, ACTN1, APP, FARP1, FAM131B, CDH3, ECD, RPS24, HACE1, TMCC1, PITHD1, SMARCC1, NRP1, ACY1, TMEM259, DTNBP1, IKZF2, SEPTIN2, PMS1, DPM1, TMEM116, SCFD1, UBE3B, MANBA, TFRC, DAB2, LSM14A, MYO9B, EIF2D, ST6GAL1, DLST, DPH2, SPATA6, PTPN21, PALM2AKAP2, COL4A2, C11orf65, TMX4, EIF3M, COL23A1, SERGEF, DHRSX, DEK, LRFN5, MEGF8, CNN2, KIAA1191, PTGES3, SSB, OIT3, COPA, PIGF, ARIH2, ANK2, DPY30, ANKRD13A, TRIT1, PBX1, SERAC1, TEX264, GSN, UIMC1, TCF7L2, PHF1, MPP2, SAE1, PCNP, MOG, PCNX1, ANKMY1, ECE1, CLK1, ACER3, PDK1, MAST2, SEZ6L2, CAMK2G, TLE4, LRCH3, HNRNPA2B1, RAD54L, ATAT1, ATP6AP1, NMRK2, ACTN4, HERC1, ISYNA1, TNS3, RBM39, CEP290, FXYD6-FXYD2, VEZT, MRPL55, MRPS10, SNRPN, ATP6V0A1, BNC2, XPNPEP1, CACNB1, USP53, PPA2, SENP7, CENPN, WASF1, RAPH1, PTCD2, MARK3, NDE1, SSX2IP, ST7, CASD1, INTS6L, ACTN2, NUMB, NAA60, PCDH7, IL17RC, TRAPPC8, KIF9, ADAM9, MAPKAP1, ZNF827, MYO6, MTHFD1L, NUBPL, SMAD9, ACAP2, CDH1, VAMP7, BCL2L11, RABL3, PUM2, MRNIP, TANC1, CSTPP1, TFPI, ZNF431, SOS1, IQCK, IL11RA, LYST, RHOBTB1, SPIDR, MTMR1, ZNF521, CAMK2D, DARS2, TTF2, ZNF346, KIN, DAG1, MYO3A, TNNT1, RAD17, MYOCD, PLEKHA5, CKLF-CMTM1, GAS7, LYPD6, ESRP1, OSBPL1A, AFF4, MTG2, SNAP25, DOT1L, TOGARAM1, RINT1, MLH3, GARNL3, WDR86, TADA2A, RCSD1, CDK10, PGS1, CLIC5, GSR, BMAL2, PPP2R5C, XRRA1, UQCRH, CCDC102A, SENP2, MBD1, SCPEP1, RIMS2, MARF1, DONSON, AKIRIN1, PUM1, SUPT7L, PDE10A, ABCA1, GYG2, GRAMD2B, TPM4, GRIP1, MACF1, PTPN14, CHD2, FAM169A, TMEM126B, SLC11A2, ITGB1BP2, SIPA1L2, SNF8, TARBP1, CEACAM1, DDX5, AAMDC, CERS4, LPCAT3, SCAMP1, ACOX1, SH3YL1, LCOR, KIAA1217, CCDC14, ALDH7A1, ZNF568, PPIA, IMPA1, SF3B3, SEC16A, SLC8A1, DEF8, TASOR2, PRKX, MARCHF6, PROM1, TRIQK, STK40, ALG8, SMARCA2, ZNF415, ACSL1, NEDD8-MDP1, GUCY1A1, DBNL, HSDL2, EXOC7, TPM1, CSRP1, ERBIN, SPTLC1, STK32B, PMM2, HOOK3, GPATCH2L, TRIM27, TESK2, CTDSP2, TEAD2, ME2, BMPR2, NUMA1, ZNF592, ADAM19, SLC38A12, QARS1, KIF13A, SRGAP1, WIPI2, SEC11A, DDX19A, KIAA0753, COQ8B, SPAST, KIAA0319L, MEGF6, HMOX1, KCNT2, MACROH2A1, MTMR2, TNPO1, CAMSAP2, FAM3A, RPS25, SGPL1, MLIP, U2SURP, APPL2, FANCE, PSME4, UBR2, TNC, UEVLD, SRP54, SLC25A30, YIPF2, BTN2A2, ERCC8, PKD1L2, KLC4, TPRA1, PHF12, HAUS2, NELL1, SFT2D2, PDE4D, TCP11L1, WDFY1, MBD2, RRBP1, HGSNAT, RIOK3, MEF2D, NONO, SMTN, WDR45, DDB2, RBM33, PRUNE1, FRZB, WDR59, ARPC4, EZH2, EZH1, P4HA2, ACBD6, DZIP1L, RFC2, SAXO6, CSNK1D, CFAP36, AGRN, TRIM5, ADH5, HSF4, MTA1, KRIT1, PDLIM7, EPS15, FAS, CCNL2, CLIP1, NR2C1, SYNE2, TRIO, CASP8, DMD, COP1, PABPC1, HEXD, LZTFL1, IREB2, INTS14, CRACD, THBS3, LMO7, BLTP2, DGUOK, GUSB, STAT5B, IRAG1, DCTN6, XPNPEP3, BACH2, HSPA12A, VPS13D, GRIA1, ZMAT4, KAT6B, PHF20, HJURP, SLC30A6, HNRNPH1, HNRNPM, VEGFA, AKT3, SLC35A3, SCP2, FCHSD2, BBS1, FREM1, NAP1L1, RGL1, ZFAND3, DDX46, MFSD8, SUGP1, TSC1, CTNS, ARHGEF1, MAP2K4, WDPCP, NSD2, PHC1, NUDCD1, SMARCE1, ELOVL1, CSPP1, DNM2, PDHA1, RAB18, SPATA18, LRRC20, SEL1L3, CSNK1A1, MRPS15, IGF2BP2, CACNA1C, HCFC2, SLK, FPGS, RFX2, EVL, GIPC1, ST3GAL6, EPB41L3, ASCC1, KCTD20, RETREG3, SBF2, RNF8, BAZ2A, ARHGAP4, TTC23, SYNJ2BP-COX16, TCF12, ZNF438, PRR5, TRNT1, UBE2V1, ATXN3, ASPH, ZBTB35, SPG21, FCHSD1, TASP1, ZNF573, TRA2A, OSBPL10, ILKAP, TCF3, SCMH1, FRAS1, HAUS1, METTL26, UBXN11, PCCA, HARS1, LTBP4, CSRP3, INTS9, BARD1, CCDC57, TLN2, TRIM24, COPS7B, RNGTT, SMARCAL1, VASH1, GPHN, PTK2, RBBP8, CMTM1, DPP8, MTSS2, AP2M1, PSMD1, EXOC6B, PITPNA, MAVS, ERGIC1, UBXN7, G3BP2, RAP1B, KDM5B, RNF144A, MSH5, MEIS2, ZMYM1, MINDY2, IFT140, ELP2, CENPH, MCCC1, DNMT1, PCMT1, NT5C2, AKAP13, PLAT, CHN1, SVIL, TTC17, ANKRD24, DGKI, ZNF655, COX10, FAM177A1, PSMA6, HS6ST2, VWA8, DDOST, GIGYF2, WDR27, CALM3, MTCH2, IKBKB, PSMC6, UBE2E1, PDPK1, GALNT7, MPPED2, HSD17B12, CDK4, RUBCN, SEC22A, CSE1L, UXS1, ANXA8L1, ATIC, SEMA5A, MAP4, ATF7, PGAP2, DISP1, MAPK10, NGLY1, COPZ1, HDDC2, MTSS1, ACP1, TNFSF13, SWAP70, SIPA1L1, ABI1, ATG13, NBPF9, PHYHD1, DHTKD1, CD46, DHDH, FGGY, TPGS2, NUBP1, LAPTM4B, NMRAL1, CDC42SE1, PRRC2C, APH1B, FGFR1, CACNB3, TSC22D4, NOL9, TSPAN3, CHRNA7, ADGRL2, GXYLT2, FLOT2, DLAT, SLC47A1, DERL2, DMKN, TC2N, DNAI4, NACA, RNASEH2B, CTDP1, EFCAB6, GTPBP10, MVK, SECISBP2, GSDMB, PPIP5K2, MIB2, TAPT1, NRG2, ADGRA2, N4BP2L2, LRRFIP2, PUS7L, TMX3, RPAIN, ZNF334, PRH1, NISCH, SEMA4F, RBPMS, NCS1, APTX, AIG1, PDLIM5, ACAA1, AKR7A2, TRAF3, TULP3, CROCC, NR1H4, ALG9, TARDBP, TBC1D5, POSTN, METTL24, FRMD8, FBXL2, PIGN, ATG4B, TTC13, LTBP1, RPS9, NOL10, RBM23, UTY, SOBP, TEDC1, MEF2C, GTF2H3, SPG7, IRF7, LARS1, COL4A5, NDUFB5, MICAL2, MYO18A, AKAP12, MKKS, RBBP7, ZNF322, OBSCN, BKGD, PPP1R12A, CPEB4, RBFOX2, CEP192, PYCR1, MLLT10, MCCC2, CDK7, SLC17A5, FER, KDM6A, ABCD4, SPG11, ADCK1, IGF2, GPR108, GSK3B, EPB41, LIMA1, CNDP2, ST3GAL3, TNNT2, KHDRBS3, MFF, CASK, ATP7B, FARP2, RPS18, LOXL2, SUMF1, TRNAU1AP, CDK14, NAALAD2, FOXP1, POMT1, GOLPH3L, FGD4, GSTZ1, CSGALNACT2, BABAM2, RFX7, NDUFA5, VPS26A, AASDH, BOK, CLN3, CENPF, MCUR1, TNRC6A, GIT2, KAT7, BSDC1, MGAT4C, KCTD17, SNW1, UBE2G1, MLF1, TTC3, TET3, RMC1, HPS5, CHKA, APEH, NUDT3, ACO2, FGFR2, ITGA7, NAV2, BCL7B, SCAPER, CRPPA, NRF1, USP9Y, PLSCR1, INPP5F, ASAP1, AP3S2, SPINT1, PLAGL1, NEXN, SEC31A, ANKRD54, CPT1C, SLIT2, TPM2, ARFGAP3, DHRS4, GDAP1, BIVM, ASAH1, CALD1, FLACC1, SS18, C1orf50, NEK6, TJP2, TPM3, TRPM4, INO80, INF2, VCAN, TBL1XR1, SPAG4, SBNO1, HDAC11, EIF2A, DDX6, ANAPC4, PRKRIP1, COL9A3, DENND10, RAD51D, TMEM33, EVI5, FBLN1, PILRB, ZNG1E, CRTC3, WASF3, IFI27L1, ODF2, HDAC8, RELCH, STAMBPL1, FBXO10, LDHA, WNK1, METAP1, MFN2, ZMYND8, GRB10, LIG1, ACAD10, SEPTIN10, NAPB, ACBD5, DISC1, CORO6, ASCC2, NEDD4, PRMT5, KDM5D, ANKAR, PIKFYVE, C2orf92, ABCC1, FBN2, TRUB1, PFDN5, RPS3, IFNAR2-IL10RB, EIF3I, UBE2C, IVNS1ABP, CIAPIN1, NPNT, ZSCAN20, ZC3H14, ARMC1, RAB28, TOM1L1, NCAM1, SLC37A3, GALT, CCDC117, SLC25A32, HEXA, BAZ2B, BCL9L, MKS1, LRSAM1, ABLIM1, PHTF1, DNM1L, EXOC2, MTFR1L, HSD11B1L, PNKP, LRRC49, SLC35E3, PTPRM, ERCC6L2, AGPAT4, LOC102724594, SH3GLB1, NEK1, SLC29A3, KDM3B, FSTL1, MAPK14, TMX2, ST3GAL4, ODAD4, CTU2, SGCE, WARS1, CCM2, TTLL4, FUNDC1, METTL15, ADAM8, PSMA4, FAM120B, NEDD1, SCN2A, AGBL2, PARK7, TSEN15, THRB, ADNP, PBRM1, RELA, BORA, CHD1L, UBAP2, MICA, LIAS, FBRSL1, ZNF512, TOM1L2, POLR2G, DRG2, RMDN1, CCNJL, SAMD4A, RGS11, CHFR, POMK, TECRL, AFMID, DIP2A, ARHGEF3, GALK2, BTN3A2, DICER1, ZNF529, NEK7, SPP1, GEMIN2, TGFBR1, MPHOSPH9, GMEB1, RRM2B, LDLR, TMTC1, RIPK1, STON1, NDUFA10, MEF2A, NSUN6, TBX20, FAM221A, ATP2B1, NEBL, PGAP3, ABHD12, WNK2, OPA1, LARGE1, CD99L2, CNTRL, DDX11, ADSL, SLC35A1, GRK3, HACL1, TTN, RWDD3, ABHD18, HDAC10, ANKRD26, ANP32E, TENT2, ERG, HDAC5, MOGS, SLC35D4, TMEM71, POFUT1, CNTLN, PLA2G6, EIF4G3, UBE2J2, MTMR14, ARMC10, REXO2, MTHFD2, ERC1, TDG, PIGT, ITCH, PARVB, USP4, ARID1B, MCU, SUN1, MAEA, ANKS3, SMARCA5, CIZ1, ZNF778, BIN1, ZNF266, UBE2Q2, ZFYVE27, NUP42, IDH3A, SLC35B2, UTRN, HMGN1, RAB5B, CARF, SLC25A3, SLC25A45, ADGRB2, CREBBP, ATG3, DDX55, NDUFS1, MAP4K4, MPDZ, TIMM50, TMEM143, ZNF268, SORBS2, PCCB, NIN, LARP4, PHTF2, DLG1, CNOT8, SRPK2, SSBP3, MRRF, SLC38A9, RNPEP, PDLIM3, OLFML2A, PKNOX2, FAXDC2, TASOR, SCARB2, BRCA1, FRMD5, ANXA6, BMP5, NOTCH1, TEAD3, LUC7L3, PTPRS, DENND2B, EPRS1, AURKA, SEC22B, POLK, TEAD1, LASP1, ZNF793, SGIP1, COL5A1, CPSF7, ZNF561, ZCCHC10, KLHDC3, PACRGL, AGAP4, CALU, PTGES3L-AARSD1, TRIM33, ECI2, RAD51C, CFAP263, EI24, KPNA5, ELP3, ARPP19, CERT1, ERCC1, THADA, INTS10, COL25A1, PPP2CA, RPS21, PPP1R1A, MSTO1, CDK19, NLRC5, FBXL20, RUNX1T1, CCDC141, GSS, LETMD1, PLOD1, OGA, PRKD3, SRCIN1, SLC25A17, CTSC, MCMBP, GBF1, SPATA13, UGP2, GCOM1, PRR5L, ADAMTS9, VPS13B, HDAC7, LDAH, EML2, MYNN, P4HA1, PPIL3, USP45, PRMT2, ACAD8, TTLL3, MDM2, SOAT1, NEMF, RPH3AL, HBS1L, ADAM15, SLC2A11, TTC8, NDUFS2, AMDHD2, TTC7A, GPCPD1, CSNK2A1, ANXA3, MASP1, PITX2, MAPK8, MAPK6, EYA3, NUP43, ATXN1, ATE1, LRRFIP1, ERBB4, TBC1D22A, PLEKHA6, TRO, TOP6BL, FERMT2, PPHLN1, HADHB, PARD3, WASHC3, TRPC4, ZCCHC7, ADAM32, HMBOX1, TNIP1, SUMF2, DDHD2, B4GALT4, CCDC88A, ANXA2, TRDMT1, MAP3K7CL, MAP2K5, NRG1, SPATS2, EEIG1, HACD1, RAB3IP, SYTL2, ITGB1, TMEM14C, TESK1, UBE3A, RPN2, DOCK6, CLN6, BBS9, ZDHHC15, GRIA3, MAPK9, TMEM131, IGF2BP3, CRELD2, SLTM
